Gene lists read by software from the paper's tables and supplementary files (Rummagene). Names were converted to human gene symbols, whatever the organism studied; row order is not kept.

Genes (17): DKK1, NETO2, FTL, CAP2, SAMD4A, SH3GLB1, MYL9, SLC8A1, L1TD1, MEIS1, FZD4, FABP3, LEFTY1, RPL8, AASS, LRRC10, FLRT2
Column: mmc4.xlsx-Sheet1-Table_S5_Information_of_17_potential_key_genes
Caption: genes (9 KDGs and 8 dynamic genes) as potential key regulators in CM differentiation. **Table S5**  Table S5. Information of 17 Potential Key Genes

Genes (121): PABPC1, PDGFD, DPYSL3, WNT5A, EIF5AL1, HIGD1A, CERS6, HNRNPA1, RLF, RAD21, PTN, ITM2C, MIXL1, TERF1, ZNF160, SALL4, TNNT2, PALLD, H4C5, CCDC69, GABPA, GLO1, TTN, FAM89A, TMEM65, YPEL2, CAP2, MYH7, NPM1, BAMBI, ARHGAP5, PURB, SH3GLB1, RIMS3, SORBS2, UGP2, YWHAQ, ASPM, SH3PXD2A, NAV1, TMPO, LIX1, RAP2B, DEPDC1, TGIF1, DNMT3B, NREP, ARL6IP1, NEBL, CMTM6, TMEM125, FILIP1, UNC5C, PJA2, ENTPD4, PDGFRA, RPL8, SLC7A5, RBFOX2, C18orf54, CALB1, PPAT, KIF26B, EIF5A, TBX18, GATA6, ZFP42, PNRC1, HAPLN1, NAP1L3, SP3, PTMA, ATAD5, CLSTN2, HSP90AB1, SLC25A36, IDH1, SFPQ, CRIPTO, SLC1A5, TGFB2, VIM, CBX5, MASP1, TMX4, COCH, CCNA2, PLN, NTRK2, F11R, TET1, CGA, SLC7A2, TNFRSF19, RCC2, SET, VCAN, TPM3, SMAD9, SRSF1, GCNT2, SPCS3, LDHA, FTL, CFL1, CER1, ALPK2, CNTNAP2, PIM2, CYCS, MYL7, PTPN13, CAMKK2, SP5, GAS2, MSH6, PAICS, INHBB, LIG4, KCTD12, SERPINE2
Column: mmc3.xlsx-20200507-Table_S1_MEGENA_module-Unnamed_3
Caption: which we identified 212 CM differentiation modules with a hierarchical structure, presenting parent-child relationships (**Table S2**)  Table S2. The Details of 212 Modules

Paper: PMC7412763
